Paper: PMC8561673 (part 1 of 2)
Gene lists read by software from the paper's tables and supplementary files (Rummagene). Names were converted to human gene symbols, whatever the organism studied; row order is not kept.

Column: NIHMS1742950-supplement-Table_S2.xlsx-Summary_SKRC45-Unnamed_2
Caption: PAX8 to drive kidney lineage fates (Boualia et al., 2013) (Figures 2A and 2B; **Table S2**)
Genes (69): EPC1, SMARCA2, DNMT1, SAFB2, CHD5, SMARCC1, BRD7, PAX2, CBX3, KDM1A, SMARCA1, CBFA2T3, CHD7, CBX1, MBD2, RBBP4, PBRM1, SMARCA4, MTA2, KDM4A, SPEN, KAT5, HDAC1, PRMT1, HAT1, CBX5, L3MBTL3, CHD2, SAFB, PHB1, NCOR1, TRIM21, HDAC2, TRRAP, SMARCAD1, SETDB1, KMT2A, RUVBL1, CHD4, SAP18, SIN3A, SMARCB1, CHAF1B, ID1, PRMT5, TADA2B, PHB2, GATA3, KAT7, ASH1L, EED, EP300, NCOR2, SMARCC2, GATAD2B, MTA1, CHD3, MBD3, SMARCA5, PAX8, EZH2, NCOA2, CHAF1A, SMARCE1, RBBP7, SMARCD2, CHD1, RUVBL2, KMT2D

Column: NIHMS1742950-supplement-Table_S2.xlsx-Table_S2A_IgG_IP-ID
Caption: PAX8 to drive kidney lineage fates (Boualia et al., 2013) (Figures 2A and 2B; **Table S2**)
Genes (19): HAT1, PHB1, PHB2, PRMT5, CHD4, SMARCA5, SMARCD2, SIN3A, CBX5, CHD5, CHD2, DNMT1, CBX3, HDAC1, RBBP7, KDM1A, SAFB2, TRRAP, CHD3

Column: NIHMS1742950-supplement-Table_S2.xlsx-Table_S2A_PAX8_IP-ID
Caption: PAX8 to drive kidney lineage fates (Boualia et al., 2013) (Figures 2A and 2B; **Table S2**)
Genes (70): CHD5, CHAF1A, SMARCC2, GATAD2B, BRD7, PAX8, KMT2A, SMARCB1, SMARCA2, PAX2, CHD2, SETDB1, SMARCC1, CHD4, CBX1, PRMT1, EPC1, EP300, NCOR1, SMARCAD1, CBX3, SAFB2, EED, MBD3, HDAC1, L3MBTL3, ASH1L, SAFB, RBBP7, CHAF1B, CHD7, RUVBL1, SMARCA1, HAT1, GATA3, KDM4A, CBX5, PHB2, KAT7, SAP18, EZH2, SPEN, PBRM1, RBBP4, NCOR2, MBD2, SMARCD2, MTA1, TRIM21, HDAC2, EZH1, MTA2, SMARCA4, NCOA2, KAT5, CBFA2T3, SMARCE1, PHB1, KDM1A, CHD3, KMT2D, TRRAP, TADA2B, PRMT5, SIN3A, CHD1, EP400, RUVBL2, DNMT1, SMARCA5

Column: NIHMS1742950-supplement-Table_S2.xlsx-String_Network_SKRC45-node1
Caption: PAX8 to drive kidney lineage fates (Boualia et al., 2013) (Figures 2A and 2B; **Table S2**)
Genes (58): EPC1, PRMT5, RBBP4, EZH2, HDAC1, MTA1, PRMT1, MBD2, KDM4A, CHD4, SAP18, NCOR1, EED, SMARCC2, SMARCA4, SMARCD2, TADA2B, KAT5, SMARCB1, EP300, DNMT1, SMARCA5, KDM1A, NCOA2, MTA2, CHD3, BRD7, SMARCAD1, PBRM1, SMARCE1, CHD1, RUVBL2, HDAC2, RBBP7, CHAF1A, CBX5, PAX8, TRRAP, SIN3A, CHD2, CBX3, CHD7, SMARCA1, HAT1, SMARCA2, SAFB, KMT2A, SETDB1, ASH1L, PHB1, NCOR2, SPEN, GATA3, GATAD2B, PHB2, RUVBL1, CHAF1B, CHD5

Column: NIHMS1742950-supplement-Table_S2.xlsx-String_Network_SKRC45-node2
Caption: PAX8 to drive kidney lineage fates (Boualia et al., 2013) (Figures 2A and 2B; **Table S2**)
Genes (60): TADA2B, KDM1A, TRRAP, NCOR1, SMARCE1, EP300, BRD7, MBD3, NCOA2, MTA2, HDAC2, CHAF1A, CHD5, CHD7, PBRM1, CHAF1B, NCOR2, SPEN, SMARCA5, SAFB, PHB1, RBBP4, GATAD2B, MTA1, KAT5, SAP18, SMARCC1, KDM4A, CBX1, SMARCA2, EPC1, EED, SMARCC2, RUVBL1, PRMT5, CBX3, SIN3A, SMARCA4, CBFA2T3, CHD4, MBD2, TRIM21, DNMT1, ASH1L, SMARCAD1, SETDB1, RBBP7, HAT1, SAFB2, SMARCA1, SMARCB1, PRMT1, CHD2, HDAC1, KMT2A, KAT7, CBX5, CHD1, EZH2, CHD3

Column: NIHMS1742950-supplement-Table_S2.xlsx-Summary_ACHN-Unnamed_1
Caption: PAX8 to drive kidney lineage fates (Boualia et al., 2013) (Figures 2A and 2B; **Table S2**)
Genes (82): GATA3, CBX3, SMARCC2, BPTF, BCLAF1, MEF2C, LBR, SETDB1, TRRAP, KDM2A, FRYL, PRMT5, FUBP3, PBRM1, SUZ12, EZH2, MTA2, KDM1A, PHF8, EP400, CTBP1, TBL1XR1, PRMT1, RBBP7, BAZ1A, PAX2, CARM1, SLTM, EWSR1, HDAC1, KDM4B, HAT1, ZNF622, BRD1, CTCF, JMJD1C, NSD1, PHB1, DNMT1, SIN3A, FLII, NCOR1, SIRT2, LRRFIP1, EHMT2, RBBP4, ID1, ATAD2, EED, KDM4A, ACTL6A, SMARCA4, KAT7, ZNF318, HDAC6, WDR36, GATAD2A, KDM3B, PAX8, HCFC1, SAFB2, DDX54, SMARCD2, SMARCC1, HP1BP3, SMARCAD1, RCOR1, SPEN, ATRX, SMARCE1, BAZ1B, SMARCA5, GATAD2B, PHB2, SETD2, SAP30BP, CHD4, BAZ2A, RUVBL1, RUVBL2, ARID3A, SND1

Column: NIHMS1742950-supplement-Table_S2.xlsx-Table_S2B_IgG-ID
Caption: PAX8 to drive kidney lineage fates (Boualia et al., 2013) (Figures 2A and 2B; **Table S2**)
Genes (26): SMARCC1, SIN3A, TRRAP, FLII, EED, JMJD1C, SMARCA5, SMARCD2, RUVBL1, SMARCC2, CHD4, BAZ1A, RUVBL2, LBR, SMARCA4, CARM1, EWSR1, LRRFIP1, ATRX, ARID3A, CBX3, RBBP4, HDAC1, ACTL6A, FUBP3, SIRT2

Column: NIHMS1742950-supplement-Table_S2.xlsx-Table_S2B_PAX8_IP-ID
Caption: PAX8 to drive kidney lineage fates (Boualia et al., 2013) (Figures 2A and 2B; **Table S2**)
Genes (79): ARID3A, BCLAF1, KDM2A, EP400, PRMT5, KDM4B, EHMT2, ACTL6A, TBL1XR1, PRMT1, SLTM, EWSR1, SMARCC2, KAT7, RBBP4, PAX8, SND1, SPEN, SMARCE1, CARM1, BAZ2A, SMARCAD1, RBBP7, CBX3, ATRX, FUBP3, SETD2, SUZ12, RCOR1, PHB2, KDM1A, GATAD2B, RUVBL1, CTCF, EED, ZNF318, JMJD1C, LRRFIP1, SMARCA4, GATAD2A, DDX54, CHD4, HP1BP3, ATAD2, KDM3B, SIRT2, NCOR1, SMARCC1, HCFC1, BRD1, BAZ1B, SAP30BP, SMARCD2, FRYL, DNMT1, MEF2C, KDM4A, PHB1, ZNF622, PBRM1, SAFB2, FLII, BPTF, NSD1, PHF8, LBR, CTBP1, SIN3A, WDR36, RUVBL2, BAZ1A, MTA2, HDAC6, HAT1, HDAC1, SETDB1, TRRAP, EZH2, SMARCA5

Column: NIHMS1742950-supplement-Table_S2.xlsx-String_Network_ACHN-node1
Caption: PAX8 to drive kidney lineage fates (Boualia et al., 2013) (Figures 2A and 2B; **Table S2**)
Genes (73): FUBP3, BAZ2A, CHD4, MEF2C, CBX3, EWSR1, DDX54, KDM2A, SMARCE1, CTBP1, LBR, KAT7, LRRFIP1, RUVBL1, SUZ12, SMARCA5, BAZ1A, MTA2, PHB1, GATAD2B, ACTL6A, HCFC1, DNMT1, BAZ1B, NSD1, FRYL, EP400, RUVBL2, ATRX, RBBP7, NCOR1, RBBP4, HDAC6, PHB2, SMARCA4, KDM4A, HAT1, RCOR1, PRMT1, CTCF, SIN3A, SETDB1, SMARCAD1, SPEN, HDAC1, GATAD2A, WDR36, PBRM1, EZH2, BRD1, EHMT2, PHF8, EED, SAP30BP, PRMT5, TP53BP1, JMJD1C, SETD2, CARM1, KDM1A, TBL1XR1, HP1BP3, GATA3, SMARCC2, TRRAP, KDM3B, BPTF, SMARCD2, SND1, IRF2BP2, ATAD2, ANP32E, SLTM

Column: NIHMS1742950-supplement-Table_S2.xlsx-String_Network_ACHN-node2
Caption: PAX8 to drive kidney lineage fates (Boualia et al., 2013) (Figures 2A and 2B; **Table S2**)
Genes (71): ATRX, ATAD2, CHD4, PRMT5, HAT1, HDAC1, PAX2, SETD2, GATAD2B, SIN3A, PRMT1, SMARCAD1, NSD1, RCOR1, SPEN, BRD1, KDM4B, BAZ1A, CTCF, GATA3, RBBP7, FLII, CTBP1, TP53BP1, SUZ12, KAT7, EWSR1, SMARCD2, SMARCA4, JMJD1C, ANP32B, KDM3B, TRRAP, MTA2, RBBP4, NCOR1, SETDB1, BPTF, ANP32E, SAFB2, EZH2, PAX8, EHMT2, RUVBL1, HDAC6, HCFC1, SIRT2, DNMT1, SMARCE1, SMARCC1, MEF2C, SMARCA5, ZNF622, BAZ2A, CBX3, PHF8, EP400, GATAD2A, LBR, BAZ1B, ARID3A, CARM1, KDM1A, EED, HP1BP3, DDX54, SMARCC2, ACTL6A, PBRM1, PHB2, KDM4A

Column: NIHMS1742950-supplement-Table_S6.xlsx-Summary-Unnamed_2
Caption: factor hub from corepressors to coactivators, seen both by LCMS/MS (Figures 6B and 6C; **Table S6**)
Genes (55): SAFB2, PHB2, EP300, L3MBTL3, CHAF1A, RBBP4, HDAC1, RUVBL1, TRIM21, KAT7, KMT2D, KDM4A, ASH1L, NCOA6, RIOX1, EED, TRRAP, SMARCC2, CHD4, RUVBL2, CHD2, KMT2A, SMARCA2, SMARCA5, NCOA2, RBBP7, SAFB, PAX8, CHD3, BAZ1A, EZH2, ESCO2, KDM1A, PRMT1, SMARCC1, SMARCA4, INO80, SMARCB1, HAT1, KAT5, DNMT1, CARM1, CBX3, PHB1, SETDB1, PAX2, HDAC2, CBX5, GATA3, PRMT5, SMARCE1, PBRM1, EPC1, SMARCA1, CBX1

Column: NIHMS1742950-supplement-Table_S6.xlsx-PAX8_IP_Exp1-ID
Caption: factor hub from corepressors to coactivators, seen both by LCMS/MS (Figures 6B and 6C; **Table S6**)
Genes (47): DNMT1, SAFB2, SMARCC2, PAX2, RUVBL1, PRMT1, ASH1L, CHD2, CHD3, KAT7, SMARCA4, SMARCA5, CBX5, HDAC1, HDAC2, ESCO2, SMARCC1, KDM1A, SMARCE1, KMT2A, PBRM1, PHB2, PHB1, RBBP4, HAT1, SETDB1, INO80B, KAT5, SAFB, CHD4, PRMT5, CBX3, SMARCA2, RUVBL2, SMARCA1, GATA3, TRIM21, L3MBTL3, CHAF1A, SMARCB1, EP300, EZH2, TRRAP, PAX8, EPC1, RBBP7, CBX1

Column: NIHMS1742950-supplement-Table_S6.xlsx-PAX8_IP_Exp2-ID
Caption: factor hub from corepressors to coactivators, seen both by LCMS/MS (Figures 6B and 6C; **Table S6**)
Genes (46): PHB2, TRIM21, HAT1, SMARCA5, CBX1, SAFB2, CHD2, PRMT1, KAT7, PBRM1, PAX8, CHD4, EP300, SMARCE1, CHAF1A, PHB1, SAFB, EPC1, PAX2, CBX3, SMARCA1, TRRAP, KAT5, CHD3, SMARCC2, SMARCA4, HDAC2, BAZ1A, CBX5, RUVBL1, PRMT5, GATA3, L3MBTL3, KDM1A, SETDB1, SMARCC1, EZH2, SMARCB1, RBBP4, RBBP7, ASH1L, KMT2A, DNMT1, HDAC1, ESCO2, RUVBL2

Column: NIHMS1742950-supplement-Table_S6.xlsx-PA8_IP_Dec_Exp1-ID
Caption: factor hub from corepressors to coactivators, seen both by LCMS/MS (Figures 6B and 6C; **Table S6**)
Genes (48): SMARCA1, EPC1, BAZ1A, PRMT1, HDAC1, HDAC2, CHD3, HAT1, RBBP7, CARM1, EP300, PRMT5, GATA3, RBBP4, KMT2D, PBRM1, SMARCC2, SAFB, RUVBL1, TRIM21, SMARCA4, RIOX1, INO80, DNMT1, NCOA6, KDM1A, EED, PHB2, ASH1L, CBX3, SMARCA5, KDM4A, KMT2A, CHD2, PHB1, PAX8, SETDB1, ESCO2, SMARCE1, PAX2, RUVBL2, TRRAP, EZH2, NCOA2, KAT7, SMARCA2, SMARCB1, KAT5

Column: NIHMS1742950-supplement-Table_S6.xlsx-PA8_IP_Dec_Exp2-ID
Caption: factor hub from corepressors to coactivators, seen both by LCMS/MS (Figures 6B and 6C; **Table S6**)
Genes (43): SMARCA2, SMARCA5, RUVBL1, PBRM1, HAT1, RUVBL2, NCOA2, KAT5, SMARCE1, EP300, EZH2, EPC1, GATA3, KDM1A, PHB1, TRRAP, CHD4, KDM4A, CBX3, EED, KMT2D, SETDB1, KAT7, RBBP7, KMT2A, SMARCA1, PHB2, HDAC2, SAFB, ESCO2, CARM1, PAX8, SMARCC2, SMARCA4, NCOA6, DNMT1, TRIM21, PAX2, HDAC1, RBBP4, PRMT1, PRMT5, SMARCB1

Column: NIHMS1742950-supplement-Table_S6.xlsx-String_Network-node1
Caption: factor hub from corepressors to coactivators, seen both by LCMS/MS (Figures 6B and 6C; **Table S6**)
Genes (45): SMARCA1, HDAC1, SMARCB1, NCOA2, EED, HDAC2, RUVBL2, SMARCC2, KMT2A, SMARCA5, CHD4, SMARCE1, SETDB1, HAT1, CHD2, PAX8, SAFB, RBBP4, GATA3, PHB1, EPC1, RBBP7, CHD3, CHAF1A, SMARCA2, PBRM1, TRRAP, RUVBL1, PRMT1, PRMT5, SMARCA4, KAT5, INO80, EZH2, PHF19, NCOA6, BAZ1A, CBX3, ASH1L, EP300, KDM4A, DNMT1, ESCO2, PHB2, CARM1

Column: NIHMS1742950-supplement-Table_S6.xlsx-String_Network-node2
Caption: factor hub from corepressors to coactivators, seen both by LCMS/MS (Figures 6B and 6C; **Table S6**)
Genes (47): SMARCA1, KMT2A, TRRAP, PRMT1, ASH1L, SMARCA2, BAZ1A, SMARCC2, KAT7, KAT5, NCOA2, SMARCC1, DNMT1, EPC1, CHD4, RUVBL1, SMARCE1, CBX1, SETDB1, CBX3, CHAF1A, PHB1, CBX5, ESCO2, NCOA6, EP300, SAFB2, PHF19, INO80, HDAC1, SAFB, TRIM21, HAT1, SMARCB1, PBRM1, RBBP7, CHD3, PRMT5, KDM4A, SMARCA5, CARM1, EZH2, EED, HDAC2, SMARCA4, CHD2, RBBP4

Column: NIHMS1742950-supplement-Table_S4.xlsx-Kid_Epi_Genes_Suppressed_in_RCC-Gene_Symbol
Caption: in cation transport, cell adhesion, and cell excretion (Brunskill et al., 2008) Figure S2D; **Table S4**
Genes (559): FOXI2, FAM124A, SLC25A33, USP53, DPH3, PIK3C2G, CROT, TSPYL1, TMEM38A, OAT, FREM2, ARNT2, TNNI1, LPIN2, UGT3A2, KITLG, DNAJC28, RANBP2, BAG1, RHCG, TATDN3, SYPL2, DLD, ITGB6, NR3C2, KIAA0232, C2orf15, TBC1D13, SBK1, AK3, CNTN1, KLHL14, DYNLT3, FOLR3, L2HGDH, SCN3A, CNTN3, TMEM72, SCNN1B, FAM184A, MAB21L4, C7, PVALB, XPNPEP2, C16orf89, ARSD, SLC25A30, AUH, CRHBP, STXBP4, CYFIP2, BIK, CCN6, KIF3B, GRIP1, SUMF1, OVOL1, GABARAPL1, INPP5J, CTNNAL1, ATP1B1, SLC5A3, CLN5, ATP6V1G3, ZMPSTE24, SLC47A2, SCYL2, DDAH1, SUCLG1, HOXB6, RPP14, MCEE, NR1I3, SCTR, PALM3, PLCG2, PADI2, HRG, C1orf116, UXS1, SLC38A4, KLK7, AFG1L, INSRR, PRKD1, ANK3, ANAPC13, GMFB, PAPPA2, KBTBD12, ATP6V0D2, FOXC1, KIF9, ELF5, CPNE6, ISM2, KLK6, HMGCS2, PROM2, INSYN1, CYP17A1, MT1G, ACADM, GRB14, MYOZ1, PLAT, HS6ST2, GLB1, MBOAT2, PRKCA, SGPP1, LANCL1, PPP1R9A, GABRB2, PDHA1, PLIN5, ACSF2, SNRPN, SCN2A, NUDT4, PAFAH2, ABAT, CDC37L1, CA2, TBX3, EFHD1, TTPA, GNB5, RDH10, CA10, HPCAL4, HDHD2, SFXN2, HUNK, CPEB4, OGDHL, PPIL6, FGF1, STAC2, PLEKHA6, ABTB2, MINDY2, SEMA3G, GDF7, OXCT1, ASB15, RALBP1, CWH43, NUDT6, TSPAN33, ANKRD34B, PLEKHB2, GFM1, DIO1, PLEKHB1, EMX1, MAL, IRX2, TDRD9, ABCB1, CCL11, PCYOX1, SLC4A1, CASR, CRIPTO, HOXD8, NDUFS1, PTPN3, PHKB, CHP2, TYW2, RIC3, SLC4A9, RNF141, EPCIP, PLS3, AGRP, FAM169A, NEXMIF, SIM1, TCF21, KCNJ16, DGLUCY, AGL, PBX1, CGNL1, TMC4, PAQR5, CAPN2, KCNMB2, MUC15, RPRM, PACRG, WNT9B, DNAJC11, GRIK2, PGM5, AMFR, SLC9A2, HSD17B4, TOM1L1, SLC25A4, CLCNKA, TBC1D1, PROZ, SH3RF1, ZNF582, PPM1B, MCCC1, FRMD7, CALB1, PRDM16, HSD11B2, CTR9, C5, UBQLN1, SOD3, ACADSB, FBXO34, OMA1, TYRP1, ERMP1, CHRDL1, MIPEP, UGT8, BCL9, TMEM213, CAPN7, TFCP2L1, WNK4, RASL11B, MACROH2A2, GDAP2, ESYT3, CYP39A1, LYRM2, COMMD8, LZIC, MOXD1, IMMT, ATP6V1C2, KCNE1, CLDN16, SERPINA5, PEX3, BCL2L10, AMBP, MMUT, BMERB1, SLC9A4, RHBG, DCN, SIM2, SHOC1, ARMH4, ASPNAT, ALDH6A1, CFAP95, FAM107A, SHISA2, C6orf52, DNMBP, PNKD, APCDD1L, BPNT1, GLS2, HIGD1A, HSPA2, ZHX3, FGF9, SYNE1, RANBP3L, OLFM3, SEC22C, SYT1, SNURF, CLIC5, GPRC5B, SUCLA2, GHITM, DMRT2, MAN1C1, HADH, SLC39A4, ATP6V1H, TNNT2, LETM1, IVD, IGSF5, SLC19A2, FYB2, TMEM86A, LGI2, MAPK10, PPP4R4, MYORG, CNP, FAM81A, C1QTNF7, VAMP7, THSD7A, MARVELD3, FAM199X, ATRNL1, IL11, TMEM53, STAP1, KCNJ10, PRRG2, TCIM, GLRX5, ATP6V0A4, SEPHS1, USP24, PHF21B, PCDH20, MYBPH, TRNP1, TWSG1, CLDN10, WNK1, MRPL19, SLC30A2, ESRRG, SFXN5, NR0B2, CDC50B, GAS1, MCCD1, DACH2, GRAMD1C, DCUN1D1, NTN4, ARHGAP8, NDRG2, SYNJ2BP, SETBP1, KLRG2, SFRP1, TTC19, KCTD1, SUSD4, PLCXD3, DENND10, ILDR1, EPM2A, CBR1, DACH1, ALDH5A1, VWA5B1, ISOC1, PDE1A, LRP10, KLHL13, SERAC1, ST3GAL6, DEFB1, SLC12A1, FBXL2, FECH, KCNJ1, WDR48, ACSL4, LRTOMT, TMEM25, NUBPL, FAM107B, PTGR3, HOXB8, SDR42E1, SVIP, PKP4, PLCL1, DNAL1, SLC26A7, TCEAL2, AQP6, GGT6, RAB5A, PRRG1, ATP6V1B1, PLEKHG3, LRRC19, SLC15A2, DAG1, SLC16A7, NUDT10, PTPN13, C6orf136, TRIM2, BCAR3, FXYD4, KCTD8, MTTP, HSD17B12, PPP1R1A, PFKFB2, VWA5A, PCSK1N, BSND, PTGER1, IGSF22, ZMYND12, DUSP15, BBX, DECR1, NPHS2, DUSP9, CADM4, SLC28A2, SCNN1G, ACAD8, ADRB1, AQP2, CNGA1, SVOPL, ACOT11, ARHGAP24, CLDN19, CLCN5, GLOD5, SAMD13, AIF1L, ERP27, HNRNPH2, IRX1, ITM2C, TOX3, TRAM1L1, NAP1L5, PTGER3, CHUK, CLUL1, RIOX2, KIF13B, PIGH, ZNF664, TPPP2, CHL1, APLP2, F11, NPNT, PRTG, ACVR1B, SOST, DLGAP3, SLC48A1, PLA2G4F, BEX4, PLEKHG7, SCNN1A, EPB41L1, OLFM4, CLDN8, VSNL1, DLST, UPP2, RBM47, MAGEE1, NAP1L3, PRMT6, USP46, SRARP, TMPPE, DMAC2L, BTD, FAM120C, PPM1E, COL4A3, IFT74, COL4A4, RALYL, LHX1, SLC29A2, SIX4, NNT, SLC13A2, TEK, RAP1GAP, NPY5R, BCL7A, PTGR1, GALNT17, SAMD12, NAV2, ENPP6, LGR4, DNASE1L3, ST6GAL1, NXPH2, KCNJ12, KNG1, NAP1L2, SH3BGR, SUOX, SLC44A4, ANKRD2, HOXB9, TFAP2B, ADAMTS19, ARL4D, NRK, COBLL1, OVCH2, ERBB4, HIBADH, ZNF98, KCNJ13, VTCN1, MAPK4, MT1H, CLCNKB, ARFGEF2, CDH16, CYS1, SDHD, MYO6, SHISA3, PANK1, TSPAN6, PPARGC1A, CYP2B6, CCBE1, GPM6B, EGF, PCCA, ABHD5, PREPL, RIPPLY1, PJA1, IYD, ESRRB, TMEM50B, GLDC, DLAT, TUSC2, HEPACAM2, NUDT9, GCGR, TMPRSS2, SCOC, TRIM68, FOXI1, CKMT2, TBC1D4, ZNF488, RASD1, YPEL5, CTSH, KLHL8, PRDX3, DLGAP2, FZD3, THEM4, KTN1, ZDHHC6, ICMT, FH, MCCC2

Column: NIHMS1742950-supplement-Table_S4.xlsx-Cancer_Genes_Upregulated_in_RCC-Gene_Symbol
Caption: in cation transport, cell adhesion, and cell excretion (Brunskill et al., 2008) Figure S2D; **Table S4**
Genes (339): TNFSF13B, VKORC1, FASLG, DYSF, C1QB, CAV2, BNIP3, NCF4, EME1, SLC2A1, CENPF, ADA, RFC2, IFI16, CSK, IL3RA, CAMKK1, PTPN22, COX4I2, TTK, CDT1, PSMB9, RAD51, IL10RA, IL4R, CASP8, LGALS1, CXCL9, STAG3, RELB, CASP1, CD27, CDKN2A, STARD3, CCL18, HLA-DPA1, GZMB, LZTS1, GFI1, FCGR2A, CD14, TYROBP, TBXAS1, NDC80, PRKD2, NLRP1, CCNB2, C3AR1, IRF7, DNAH11, IL15RA, MSR1, AVEN, BUB1, NFKB2, HSPB8, CLSPN, CD80, MYO3A, PTPRCAP, HLA-B, LILRA4, IKZF1, SPI1, CCNE2, TYK2, RUNX3, RAC2, PTGDR, MMP9, KIR2DL4, DOK1, DUSP10, APOC1, CDC45, MPI, PLSCR3, IGFBP3, CCNA2, DTL, FAS, IL16, SACS, PTHLH, SLC9A9, TNFAIP3, BID, MKI67, NEIL3, BMP1, TGFB1, NRG3, TNFRSF1B, HLX, UBE2I, FCER1G, CCND1, MEFV, MSH5, P2RY1, C3, TMCO6, HLA-DQB1, CTHRC1, ARL11, P4HA2, GRK5, ARPC1A, NDRG1, TRIM21, HSD17B7, NCOR2, TUBB, NNMT, HLA-A, PPP1R13L, TNFRSF9, EXO1, CD48, LIG1, TNIP1, ZNF831, CDC6, NRP2, ITGB2, SETDB1, CENPE, TNFAIP6, ACD, E2F2, UGT1A3, TET3, ESCO2, NEK2, TAPBP, IFNG, TAP2, TRADD, INHBB, MCM5, MCM7, KCNE4, DDB2, MTCP1, CHEK2, CSF3R, CDKN2B, HLA-F, AURKB, POU5F1B, BIRC5, PRF1, RNF149, RASSF5, CSNK1E, VWF, NUF2, TNFRSF1A, STAT4, AGER, DISC1, TNFSF9, JAK3, NMI, ITGA4, FANCI, TACC3, B9D2, CA9, KIR2DL3, TNFRSF18, RGS10, E2F1, GPR65, INSR, SQOR, ATG9B, MAPRE2, CAV1, CIROZ, HLA-DPB1, TAP1, HSPA6, ALOX15B, RAD54L, TNFRSF6B, XRCC2, TNFSF14, FCGR1A, TOP2A, C1QA, CCR5, CXCL10, BAX, BCL2A1, VEGFA, CASP4, EMP3, ELMO1, TNFRSF10B, EMILIN2, RFC4, ICOS, TP73, MGRN1, STAT2, NOD2, ASPM, RHOG, POLQ, LSP1, CD40, CDC25C, NCF2, CD86, STK4, AICDA, NR1H3, BTK, HAPLN1, DARS1, NUDT1, ICAM3, EGLN3, CD4, SEMA5B, IFNAR2, LTA, ANXA1, TIMP1, CHFR, NFKBIE, YWHAH, HLA-C, CD33, CXCR6, BRIP1, LOX, CNTNAP1, ABCC3, SLC24A4, PDCD5, B2M, IL2RB, BRCA2, PRDX4, PLOD1, TYMS, CASP5, RAD23A, ERCC5, RPA4, BIRC3, HMOX1, TNFRSF14, MMP14, AKNA, ARRB2, TLR2, MEF2C, PECAM1, CD5, SLC6A3, LST1, PLOD2, TOX2, RUNX1, NPM1, IL12RB1, YPEL4, POLR1D, SEC61G, ENO2, SHC1, IL10RB, SLC11A1, FCGR3A, RTEL1, CD70, IFNGR2, DEF6, HLA-G, PLK2, TNFRSF25, RGS1, UBE2D2, EZH2, ABCA1, CD180, SIPA1, ATG12, CTLA4, N4BP2L1, ADAM8, PML, RGS5, SELPLG, SPARC, CDKN2C, KLRK1, CRLF3, C1QC, LTBR, MYBL2, POLG, CXCR4, CCL5, TRAF2, GNRH1, CHRNA1, SCARB1, ICAM1, PSMB8, COL4A2, FLT1, JAZF1, SHMT2, TPX2, MICB, PDK1, CHST11, HK2, FANCA, OAS1, IFI35, RPS19, ABCA12, MS4A6A, PTTG1, RGS12, BHLHE41, ARHGDIB, HLA-E, LTB4R, PLK1, E2F7, CORO1C, P2RX7, GNAI2

Column: NIHMS1742950-supplement-Table_S5.xlsx-Summary-Unnamed_0
Caption: to coactivators in the PAX8 protein interactome by LCMS/MS analyses (Figures 5C and 5D; **Table S5**)
Genes (894): NOLC1, SLC2A1, C1orf35, PCBP1, FSCN1, IPO4, GSTP1, FAU, RPS9, SSBP1, FBXO22, NUP205, SRPK2, DDX31, LDHA, TKT, UTP15, BICC1, KRT1, MKI67, RPL18, CDC5L, SRSF2, MVP, CLTC, SLC25A13, PUM3, ARCN1, POLR2A, ABCE1, MCM2, NUMA1, DNAJC13, CHD2, RARS1, AKR1B1, PES1, TUBB2A, EIF2S1, DHX15, MYO1B, ACTN4, ACOT7, PRKDC, GNB2, RFC1, RNF213, COPB1, PADI3, ANK3, RRS1, HSPA8, RTCB, NOP53, ABCF1, DRG1, CORO1C, TAF15, EWSR1, RPS3A, WARS1, ZNF326, TFG, OGDH, VAT1, DNAJA2, AHNAK, DDX3X, ARHGAP1, HMGN4, UTRN, PPIA, PTGIS, H2BC5, HSD17B10, RPL15, DIS3, PSMD3, NDUFS7, ATP5F1B, GLS, TJP1, TOP1, MRPL2, EIF2S2, CAPN2, CCT4, NSUN2, SNRNP200, RPL23A, ATP6V0D1, LAMA5, PRPF19, VIM, MTDH, H2AJ, RAB13, H3C1, RPS24, ATIC, ABCD3, RBBP4, BANF1, WDR1, PPHLN1, LUC7L3, RABL6, GNAI2, H1-10, MAP1B, NIPSNAP2, RNPEP, WASHC4, WASHC5, U2AF2, APRT, HERC2, H2AC13, EEF2, TINAGL1, ASPH, SEPTIN7, VPS13B, RPN1, HNRNPA2B1, EIF2AK2, RPS8, EIF6, PKP4, MOV10, MYH11, GART, UBR4, MACF1, DDB1, APOBEC3F, ARPC4, PBRM1, RBM28, APOBEC3B, JUP, MRPS9, ACTG1, PDIA4, LAS1L, RPL31, PHB2, EIF3L, IPO9, CPSF7, G3BP1, RPS18, PSMD14, RBM39, SERBP1, MRPL15, ZNF512, H2BC15, SRSF6, SVIL, MYO6, EIF5B, NUP210, SAFB2, H2AZ1, RPS23, YTHDC1, KARS1, PLEC, RNPS1, FUS, ALB, LGALS3BP, CHD4, SFPQ, BRIX1, UQCRC1, FECH, IGF2BP3, HNRNPA0, KHDRBS1, EIF3I, NDUFA9, EHD2, AP2A2, GANAB, MMS19, PSMD2, PRPF6, GTPBP4, IDH2, MSN, SUCLG2, CCT6A, NDUFA13, TMA16, MACROH2A1, CALU, SRSF7, DDX47, NUP160, DHX38, LMNA, RRP9, SOD2, SSRP1, RPF1, SYNCRIP, FTSJ3, SEPTIN9, RASAL1, ARPC1B, RDX, PRP4K, RPS4X, RPL22, SUPT16H, EGFR, SRSF4, KRT6B, ITPR3, HLA-B, KRT19, PPP1CB, RIMS2, MRPS26, LRPPRC, SLC25A6, PRDX1, RPL17, RPLP0, HSPA9, EMD, DNM2, HDGFL2, AIMP1, CHLSN, RPL36AL, TUBB2B, H2BC18, EIF4A1, HNRNPUL2, NUDT21, DKC1, HADH, RPL32, THOC3, ACAT1, NUCLEOLIN, ACTR1A, TSR1, RRAS, GOT1, VWA8, DNAJA1, DDX1, AP1G1, MRTO4, XRN2, CPSF6, DHX30, NAP1L1, ATP5F1A, PICALM, NOM1, RPL30, AP3D1, MYBBP1A, DCTN1, MRPL38, DNAJA3, LRRC59, IMMT, HSPB1, RPS29, DSP, HUWE1, DNMT1, ACTB, SLC25A1, FXR1, SLC25A12, ID1, DNAJC9, MYH10, SON, RCC2, HMGA2, MRPL49, UTP18, MOGS, PRPF8, SAFB, RPL5, ACTA1, RPS25, NPEPPS, NUP93, ETFA, SNRPD3, RPL21, RBMX, XRCC6, MRPL4, HNRNPL, AP1M2, RRAD, TUBB4B, CCAR2, SEC23A, NIBAN1, RBM34, ASNS, SMC2, HADHA, RPS20, MAP4, RPL35, FLII, MRPL23, H4C1, LACTB, XPNPEP3, SRPK1, LYAR, RPS15A, RPLP2, SMARCA5, MCM5, KRT18, TASOR, DOP1B, RPL3, RPL6, PHGDH, KIF2A, TUBB, NOP16, RSL1D1, SRRM2, PLCB4, DDX17, CSNK2A2, PSMC1, PTER, LASP1, ILF2, RPL35A, PABPN1, MLF2, MYL6, PRMT5, RUVBL1, SCAF1, FMR1, USP39, MRPL44, RPL10A, FAM120A, NACA, TUBA1B, NAA50, ZC3H7A, LDHB, TGM2, ILF3, RAB10, TWF1, RRP12, ALDH18A1, RPL27, ATP5MF-PTCD1, NOP2, TPI1, GPATCH4, SRSF10, PHB1, MYEF2, AHCY, SMC3, EIF3A, SHMT2, ABCB10, PTBP1, POLR1C, HSPA5, YLPM1, PNPLA6, MYH9, SUB1, MCM4, ACTN1, SLK, BLVRA, CFL1, RBM3, RACK1, MRPL46, SART3, EHD4, PSIP1, OLA1, MGST3, TRIM21, UTP20, HNRNPA1, MYL12A, GTF3C1, H2BC17, MCM6, GAPDH, SRSF9, RPL27A, BMS1, GFPT1, RPF2, REXO4, HNRNPA3, BRD1, RPL36, NMT1, C3, ADGRL3, LARP1, LRBA, UTP4, ACSL3, RALA, HEATR1, HNRNPH3, YBX3, UBTF, DHX37, GPI, LUC7L2, SRP72, ANXA2, NDUFS1, ATP2A2, PCNA, TEX10, TARS1, LMNB2, UTP3, DHX8, SF3A1, HSPH1, VARS1, RPS17, MAP7D1, DYNC1LI2, YWHAG, TRA2B, CDK3, ADSL, RPSA, FGF2, WDR36, ZC3H4, CNTNAP1, RPL13, IARS1, EIF3B, UQCRC2, EFTUD2, TRIP12, IDE, SMC4, ADAR, DIMT1, RPS19, RPL26, MSH6, ASCC3, DDX56, ACADVL, CRYM, TNFAIP2, TRA2A, RPL19, PRPF40A, SYNE1, NCOA5, NAT10, ATP5F1C, DDX39A, UGGT1, PGAM5, RPL4, RCN1, XRCC5, IGF2R, CAPZA1, RPS3, DDX50, RPS11, TUBB6, RPL12, RANBP2, WBP11, RUVBL2, PA2G4, AARS1, PAFAH1B1, GTF2F1, SF3B2, CPS1, RTRAF, NOL6, NOP14, CAND1, HSPD1, MYL6B, NSUN5, MATR3, MRPL41, MACROH2A2, INCENP, DDX21, MDC1, GLYR1, MPG, UBA52, COPG1, MAGED2, INA, MTREX, LMNB1, UBA1, EIF3F, PFKM, TPM3, H2AC14, DDX54, NUP188, YBX1, HSPA1L, CLIC1, KRAS, BAZ2A, H1-3, ALYREF, KPNB1, EIF3D, RPL7, H2BC9, PDHB, SLTM, ERLIN2, SF3B1, ACTR3, HNRNPH2, EBNA1BP2, G3BP2, CYFIP1, NUP107, WDR3, UPF1, TNS3, IGF2BP2, ERAP1, LONP1, SRRM1, SNRPE, MYO7B, CCDC86, NIFK, TMPO, HNRNPDL, DDOST, GAS7, CDK1, AHCTF1, POP1, ALDOA, SRP68, GTPBP1, ACTBL2, RPS2, WDR75, DHX57, RCC1, MYO1C, ACLY, DYNC1I2, XPOT, PDLIM4, EHD1, DDX18, RBMXL1, CMAS, TRIM28, HSP90AB1, MTHFD1, ATP5PO, SRSF1, CS, HMGA1, SRP14, PRDX3, CSNK2A1, PPAN, KRI1, SMCHD1, RPS16, RPS6, PTCD3, RPL7L1, SNRPB, SLC25A3, PAX8, KPNA2, IPO7, IQGAP1, FN1, TRANK1, BCLAF1, RBM12B, ELAVL1, ACTC1, NUP155, MCU, RHEB, HDAC4, DDX27, DDX55, TUBA4A, KRT8, ACADM, PFKP, AP1M1, NIPSNAP1, PSMD1, GRN, FLNC, RPS13, NCAPD2, PRMT1, EIF2S3, ERI1, MAT2A, RPL9, RPL29, NOC3L, SMARCC2, RHOT2, STAT1, MGST1, RBM14, ACTR2, DNAJB6, TOP2B, CNOT1, HK1, IDH1, TRIM25, MAK16, PGK1, AIFM1, FBL, TECR, RPS15, PABPC4, MRPS34, LRRC47, NAA25, RPL13A, SLC25A10, AGRN, EEF1A2, LARS1, ENO1, GCN1, AATF, RPL34, RAB1A, MRPS22, SLC25A11, KRT10, HSPA4, RPL23, HNRNPUL1, CHD3, DDX10, NDUFA10, SPTAN1, DEK, NAMPT, MYO1D, H2BC13, RPL18A, DNM3, CRYAB, YWHAZ, HNRNPK, PGAM1, CKAP4, NPM1, DARS1, H2AC6, PHIP, TFRC, GTF2F2, RPS26, HKDC1, RAN, KRR1, AFG3L2, TES, HNRNPR, PTBP3, H2AX, DDX52, HSPA6, KRT2, DHCR24, CAVIN2, RALY, MCM7, ZC3H15, RAB11A, NMNAT1, H1-0, H1-4, NONO, ZC3H18, USP9X, APOBEC3C, FLNA, ACIN1, SMARCA4, CAVIN1, HSP90AA1, RIOX1, PSPC1, NTPCR, HSP90B1, PNN, PDS5B, RNPEPL1, HNRNPF, STON2, COL18A1, DHX16, NOL10, RPL10, GAR1, SFXN3, RPS27A, RAB5C, KRT7, KTN1, FMNL2, SRSF3, TJP2, MEPCE, RPS7, WDR46, GNL2, MRPL21, DDX39B, SNRPD1, GNL3, RPS14, CLIP2, KNOP1, AP3B1, THRAP3, XPO1, MRPL24, LLPH, TUBA1C, DNAJC10, MRPS5, TUFM, LRRFIP1, SF3B3, TOP2A, RBM19, FDPS, PKP2, PRPF3, LTA4H, TTN, PABPC1, VPS35, DHX9, CCT7, DDX5, XPC, RRP1B, SND1, FARSB, MT-CO2, DDX23, LARP7, RPL24, NSA2, HNRNPM, AP2M1, PPIG, CKAP5, HDAC1, CEBPZ, RPL11, PWP1, ESYT2, DLD, PDCD11, ATAD3A, CNP, VPS26A, EEF1A1, BOP1, EIF4G1, MCM3, COPA, HNRNPD, ACOT9, DYNC1H1, EIF4A3, KRT9, CDK13, FASN, HNRNPC, LBR, SART1, TRAP1, NOL9, TCP1, FARSA, HP1BP3, FLNB, BAZ1B, SQOR, BAG2, SMARCA1, EPRS1, RPN2, PIP, RPL14, STAU1, U2SURP, CCT3, HNRNPAB, H2BC26, CLASP1, RPS10, RRP8, EIF3C, BUD13, CAD, GLUD1, SRSF5, HNRNPH1, GBE1, RPL28, NIP7, RO60, EEF1G, PCBP2, H3-4, PYGB, SLC25A5, MYO1E, NOP56, IARS2, SSR4, PKM, SAP18, GOT2, SEPTIN10, HADHB, FIP1L1, IFI16, SPTBN1, PARP1, PFN1, RECQL, RPL8, PSMC5, RPS5, HNRNPU, GNAS, TUBB3, NOP58, RPL7A, HSPG2, RBM15, SMC1A, CNOT12, NUP133, NDUFS3, DDX24

Column: NIHMS1742950-supplement-Table_S5.xlsx-ACHN_EV-ID
Caption: to coactivators in the PAX8 protein interactome by LCMS/MS analyses (Figures 5C and 5D; **Table S5**)
Genes (20): SMARCA5, SAFB, BAZ2A, PAX8, RUVBL2, PHB1, CHD4, PHB2, TRIM21, RUVBL1, RBBP4, DNMT1, BAZ1B, HP1BP3, PRMT5, HDAC1, HDAC4, PRMT1, CHD3, CHD2

Column: NIHMS1742950-supplement-Table_S5.xlsx-ACHN_PBRM1_reintroduction-ID
Caption: to coactivators in the PAX8 protein interactome by LCMS/MS analyses (Figures 5C and 5D; **Table S5**)
Genes (18): SAFB, SAFB2, CHD4, HDAC1, PBRM1, CHD3, SMARCA1, HP1BP3, PAX8, RUVBL1, SMARCA5, BRD1, SMARCC2, SMARCA4, PHB1, CHD2, PHB2, RUVBL2

Column: NIHMS1742950-supplement-Table_S5.xlsx-String_Network-node1
Caption: to coactivators in the PAX8 protein interactome by LCMS/MS analyses (Figures 5C and 5D; **Table S5**)
Genes (20): DNMT1, SMARCA5, BAZ1B, SMARCA4, CHD4, HDAC1, BAZ2A, RUVBL2, HDAC4, CHD3, CHD2, PHB2, SMARCC2, SAFB, RUVBL1, SMARCA1, PBRM1, PRMT5, PRMT1, RBBP4

Column: NIHMS1742950-supplement-Table_S5.xlsx-String_Network-node2
Caption: to coactivators in the PAX8 protein interactome by LCMS/MS analyses (Figures 5C and 5D; **Table S5**)
Genes (19): PRMT1, CHD3, PHB1, HDAC4, BRD1, SMARCA4, SMARCA1, SAFB2, RUVBL1, SMARCC2, HDAC1, DNMT1, SMARCA5, SAFB, CHD4, PRMT5, BAZ1B, CHD2, RBBP4

Column: NIHMS1742950-supplement-Table_S1.xlsx-Summary-Unnamed_2
Caption: the non-malignant and malignant cells (p value Bonferroni-corrected < 1.42 × 10−27) Figure 1; **Table S1**
Genes (23): ANP32E, BPTF, SMARCA1, SMARCD1, ACTL6A, TSN, ARID2, SMARCA4, SMARCA2, SMARCD2, ASCC3, BRD2, SMARCB1, PBRM1, PAX8, HNF1B, SMARCC1, GABPA, HAT1, SMARCD3, SMARCC2, SMARCE1, BRD7
